Paper: PMC10232274
Source: Rummagene, which extracts columns of genes from supplementary tables. Genes are given as human symbols even where the study used another organism, and not in the table's order.

Column: ehad142_supplementary_data.docx-2-Gene
Caption: description of the cohorts and their case definition for identifying AS is in the **Supplementary material online**  Click here for additional data file
Genes (12): NLRP6, IL6, BET1L, SMC2, LPA, TMEM170A, ALPL, NAV1, ARHGEF26, ACTR2, PALMD, PRRX1

Column: ehad142_supplementary_data.docx-5-Gene
Caption: description of the cohorts and their case definition for identifying AS is in the **Supplementary material online**  Click here for additional data file
Genes (13): NLRP6, TMEM170A, ARHGEF26, NAV1, PRRX1, PALMD, HMGB1, ALPL, IL6, BET1L, ACTR2, SMC2, LPA

Column: ehad142_supplementary_data.docx-6-Gene_Region
Caption: description of the cohorts and their case definition for identifying AS is in the **Supplementary material online**  Click here for additional data file
Genes (92): LPA, CHST6, FAM216A, MGST2, TMEM170A, GPSM3, SPC24, MYRF, NLRP6, RNF5, ALPL, RNF144A, RAD9B, PSMD13, PRRX1, RIC8A, CDKN2AIP, PSRC1, PPP1CC, ATF6B, DGCR8, MAML3, PPIC, ISL1, BLK, BET1L, SUFU, PTK2, ACTR1A, CHRAC1, AGER, ARPC3, LDLR, ARHGEF26, HVCN1, PLG, XKR6, SLC22A3, TOMM7, SIRT3, IBSP, NBPF3, CIMAP1A, MYBPHL, FEN1, PRRT1, CELSR2, VPS29, AGPAT1, PGGHG, C8orf74, MUC20, SCGB1C1, CLDN23, RPL6, IL6, SLC68A1, MSRA, TMEM131, FKBPL, TCTN1, ATP2A2, PPT2, PBX2, NAV1, G3BP1, NRP1, PINX1, FAM167A, NKX2-5, SLC17A1, CFDP1, FAHD2B, GPN3, ZFPM1, FADS1, MFHAS1, SOX7, RPS23, GLRA1, ANAPC7, EGFL8, SNX24, FADS2, ZAP70, RAP1GAP, SMARCA4, IL6R, MECOM, TMEM258, RP1L1, AGO2

Column: ehad142_supplementary_data.docx-8-Region
Caption: description of the cohorts and their case definition for identifying AS is in the **Supplementary material online**  Click here for additional data file
Genes (12): NAV1, SMC2, ACTR2, IL6, ARHGEF26, TMEM170A, LPA, PRRX1, HMGB1, ALPL, PALMD, NLRP6

Column: ehad142_supplementary_data.docx-8-GENE
Caption: description of the cohorts and their case definition for identifying AS is in the **Supplementary material online**  Click here for additional data file
Genes (17): PALMD, BET1L, PRRX1, NAV1, LPA, ALPL, ARHGEF26, NLRP6, SORT1, HMGB1, TMEM170A, SMC2, IL6, FADS1, FADS2, FADS3, ACTR2

Column: ehad142_supplementary_data.docx-10-Gene
Caption: description of the cohorts and their case definition for identifying AS is in the **Supplementary material online**  Click here for additional data file
Genes (9): BET1L, ARHGEF26, IL6, SMC2, PRRX1, TMEM170A, LPA, ALPL, NAV1
